Source: Rummagene, which extracts columns of genes from supplementary tables. Genes are given as human symbols even where the study used another organism, and not in the table's order.

Genes (14): IL3RA, CD63, CD8A, CD14, PTPRC, CD38, CD69, CD40, CD27, CD19, FAS, CD4, SELL, CD86
Column: CTI2-10-e1295-s001.xlsx-Supp_Table_1-Unnamed_1
Caption: stimulation or BCR stimulation in combination with CD40 engagement and contextual cytokines IL‐4 or IL‐**2**  Supplementary table 1Supplementary table 2Supplementary table 3Supplementary table 4Supplementary table 5Supplementary table 6Supplementary table 7  Click here for additional data file

Paper: PMC8204096
